Paper: PMC9418858
Gene lists read by software from the paper's tables and supplementary files (Rummagene). Names were converted to human gene symbols, whatever the organism studied; row order is not kept.

Column: mmc10.xlsx-e_DEG_non-ARE_pre_mid_block-Unnamed_0
Caption: absolute number (Figure 6A) and, importantly, as a relative percentage of T cell class (**Table S9**)  Table S9. Pre/Mid-IL23 blockade IL17 expressing cell frequencies and Trm1 ZIST program expression , related to Figure 6
Genes (5): CD2, CD3G, CTLA4, CXCL13, GNLY

Column: mmc10.xlsx-f_ZIST_member_vs_nml-Unnamed_0
Genes (8): BTG1, CCL22, CD69, SOCS1, SOCS3, TXNIP, ZFP36, ZFP36L2

Column: mmc6.xlsx-Trm2_ZFP36_Moore-ZFP36_corgene
Caption: transcripts and ZFP36, whose expression closely tracks that of ZFP36L2 in single T cells (**Table S5**)  Table S5. Single-cell ZIST gene correlations for major T cell classes, including data from Moore et al. Trms, related to Figures 2 and 4
Genes (378): AAK1, ABHD17A, ACAA2, ACTR2, ADGRG1, AHI1, ALKBH7, ANKRD11, ANKS1B, ANP32A, ANP32B, APBB1IP, ARGLU1, ARHGEF12, ARID4A, ARL3, ARL4C, ARL6IP5, ARPC2, ARPC5, ATF7IP, ATM, ATP5F1C, ATP5F1D, ATP5MC2, ATP5PF, ATRX, BAX, BBLN, BCLAF1, BDP1, BIN1, BIRC6, BLM, BLOC1S1, BMAL1, BOD1L1, BPTF, BRD1, BRD7, BRI3, BRWD1, BST2, BUD31, C11orf58, C12orf57, C12orf75, CACYBP, CALM1, CAMK4, CARS1, CASP4, CBLB, CBX3, CCDC28A, CCM2, CCT8, CD2, CD3D, CD3E, CD3G, CD81, CD82, CD84, CD96, CDC123, CDK13, CDV3, CEP350, CFLAR, CHN1, CKAP2, CLDND1, CLTA, COA6, COMMD3, COPB1, COX4I1, CPM, CSNK1A1, CSNK1G2, CSNK1G3, CSNK2A2, CTLA4, CTSD, CTSH, CUL3, CXCL13, DAPK2, DDX17, DDX24, DDX3X, DHX36, DNAJA1, DNAJB14, DNAJC15, DNAJC21, DNPH1, DOCK8, DPP7, DUSP4, DYNC1H1, DYNLL1, DYNLRB1, EFHD2, EID1, EIF3A, ENTPD1, EPB41, ETFB, ETS1, ETV7, FAM107B, FBXO9, FLNA, FNBP1, FTL, FXR1, GALNT1, GBP2, GBP5, GK, GLCCI1, GMFG, GNAI2, GNAS, GNLY, GOLGA4, GOLGB1, GPATCH2L, GPX4, GRAMD1B, GSPT1, GTPBP8, H1-10, H1-2, H1-4, H3-3A, HADHA, HDLBP, HIF1A, HIGD2A, HIPK2, HLF, HMGB1, HMGN1, HNRNPD, HNRNPR, HNRNPU, HP1BP3, HSP90AA1, HUWE1, IFI27L2, IL26, IQGAP1, ITGAE, ITGAL, JAK1, JAML, JUND, KDM5A, KIAA0319L, KIF2A, KIF5B, KMT2A, LARP7, LAYN, LBR, LCK, LDHB, LDLRAD4, LIMD2, LIMS1, LPXN, LRRN3, LSP1, LUC7L3, LYST, MAN1A2, MAP2K2, MBD2, MBNL1, MDM2, MGAT4A, MICAL2, MIER1, MIS18BP1, MPC2, MXD4, MXRA7, MYCBP2, MYL6B, NAA50, NACA, NAP1L4, NDUFB10, NIN, NIPBL, NLRC3, NPDC1, NPM1, NRDC, NSA2, NSD1, NSD3, NUCKS1, NUDT5, NUSAP1, OAZ1, OCIAD1, ODC1, ODF2L, OGA, OPTN, ORMDL1, OSTF1, OTULIN, PAFAH1B1, PAK2, PARK7, PCM1, PDE3B, PDE4D, PHACTR2, PHF3, PIGX, PLAAT4, PLEKHA3, PLEKHF1, PNISR, PNN, PNRC1, POLD3, POLR1D, POMP, PPM1G, PPP1R12A, PRDX5, PRKDC, PRP4K, PRPF40A, PRRC2B, PRRC2C, PSMB8, PTMS, PTPN13, PTPN22, PTPRA, PTPRJ, PYCARD, PYHIN1, R3HDM2, RAB27A, RAD21, RALA, RAP1B, RB1CC1, RBIS, RBM17, RBM33, RBPJ, RDH10, RDX, REEP5, RESF1, REST, RFTN1, RGS10, RIF1, RNASEH2B, RNF213, ROCK1, RORA, RPAP2, RPS24, RSRP1, RTRAF, SAMD9, SATB1, SCAF11, SCP2, SEC11A, SECISBP2L, SEM1, SEPTIN6, SEPTIN7, SERBP1, SET, SF3B1, SFPQ, SH3BGRL, SH3KBP1, SIRAL2, SKAP1, SLC1A4, SLC27A2, SLC35D2, SLC4A7, SLC5A3, SLFN5, SLTM, SMARCA5, SMARCE1, SMC3, SNX6, SOX4, SP100, SPTAN1, SRRM2, SRSF11, SSH1, SSR3, STAG2, SUMO2, SUPT16H, SUZ12, SYNE1, SYT11, TAB2, TACC1, TAF10, TANK, TAOK3, TAX1BP1, TBL1XR1, TCEA1, TCF25, TGOLN2, TIPARP, TLN1, TMBIM4, TMED8, TMEM50A, TMF1, TMIGD2, TMPO, TNFAIP8, TOP2B, TPR, TRAF3, TRAF3IP3, TRAPPC10, TRIP11, TRPS1, TSHZ2, TSPAN14, TXNRD1, UBC, UBE2M, UBN1, UBR2, UBXN4, UQCRB, USF2, USP48, UTRN, VCF1, VPS13C, VPS28, VPS4B, WASF2, WNK1, XRCC5, XRN1, YARS1, YPEL2, YPEL3, YY1, ZBTB1, ZC3H13, ZCRB1, ZEB2, ZFAND5, ZFR, ZMYND8, ZNF638, ZNRF1, ZRANB2

Column: mmc4.xlsx-a_Cluster_markers_T_cells-Unnamed_0
Caption: classes that each represented more than 5% of all T cells in our samples (**Table S3**)  Table S3. T cell cluster markers and frequency metrics and CD4 and CD8 transcript frequency in Trm1, related to Figure 1
Genes (1182): ABHD17A, ABI2, ABI3, ABLIM1, ABRACL, ACADVL, ACAP2, ACBD6, ACOT9, ACP5, ACTA2, ACTB, ACTG1, ACTN4, ACTR2, ACTR3, ADAM10, ADAM12, ADAM19, ADAM8, ADAT2, ADGRG1, ADI1, ADTRP, AGPAT2, AHI1, AHNAK, AHNAK2, AIMP1, AIP, AKAP13, AKAP5, AKIP1, AKNA, AKR1A1, AKTIP, ALDH9A1, ALOX5AP, ANK3, ANKRD10, ANKRD12, ANKRD13D, ANKRD28, ANKS1B, ANP32A, ANTXR2, ANXA1, ANXA11, ANXA13, ANXA2, ANXA5, ANXA6, ANXA7, AOAH, AP1S2, AP2M1, AP2S1, AP3M2, AP3S1, APBB1IP, APLP2, APMAP, APOBEC3C, APOBEC3G, APOL6, APOLD1, APP, APRT, AQP3, ARAP2, ARG2, ARGLU1, ARHGAP25, ARHGDIB, ARHGEF1, ARHGEF12, ARID4A, ARID5B, ARL3, ARL4C, ARL6IP1, ARL6IP5, ARL6IP6, ARPC1B, ARPC2, ARPC3, ARPC4, ARPC5, ARPP19, ASXL1, ATF7IP2, ATP13A3, ATP1B1, ATP2B4, ATP5F1A, ATP5F1C, ATP5F1E, ATP5IF1, ATP5MC2, ATP5MC3, ATP5MF, ATP5MG, ATP5PF, ATP6V0B, ATP6V0E1, ATP6V1G1, ATP8A1, ATRAID, ATRX, AUTS2, B2M, BACH1, BARD1, BATF, BAX, BBLN, BCL11B, BCL2, BCL2L11, BEX3, BIRC2, BLM, BLOC1S1, BNIP3, BRK1, BSG, BST2, BTG3, BTLA, BTN3A1, BTN3A2, BTN3A3, BUB3, BZW1, C12orf57, C12orf75, C1orf162, C1orf21, CACYBP, CALCOCO2, CALM1, CALM3, CAMK4, CANX, CAP1, CAPG, CAPN2, CAPNS1, CAPZB, CARD16, CARD19, CARS1, CASP1, CASP4, CASP8, CAST, CBLB, CCDC141, CCDC167, CCDC28A, CCDC66, CCDC88C, CCL4, CCL4L2, CCL5, CCM2, CCND2, CCNDBP1, CCNG2, CCR4, CCR6, CCR7, CCSER2, CD2, CD22, CD226, CD247, CD27, CD28, CD300A, CD320, CD3D, CD3E, CD3G, CD4, CD44, CD48, CD5, CD52, CD53, CD55, CD58, CD59, CD63, CD69, CD7, CD70, CD72, CD74, CD79B, CD81, CD82, CD84, CD8A, CD8B, CD9, CD96, CD99, CDC123, CDCA7, CDV3, CEBPB, CEMIP2, CEP120, CFAP20, CFL1, CHMP5, CHN1, CHPT1, CHST12, CHURC1, CIB1, CLDND1, CLEC2B, CLEC2D, CLIC1, CLIP1, CLTA, CLTB, CLU, CMC1, CMIP, CMTM3, CMTM6, CMTM7, CMTM8, CNST, COL6A2, COMMD3, COMMD6, COMMD7, COMMD8, COPE, CORO1A, CORO1B, COTL1, COX17, COX5A, COX5B, COX6C, COX7A2L, COX8A, COXFA4, CPM, CPNE2, CR2, CREB3L2, CREM, CRIP1, CRIP2, CRLF3, CRTAM, CSGALNACT1, CSK, CST7, CSTB, CTLA4, CTSA, CTSB, CTSC, CTSH, CTSS, CTSW, CTSZ, CUL9, CUTA, CXCL13, CXCR3, CXCR4, CXCR6, CYBA, CYSLTR1, DAPK2, DAPP1, DBI, DCK, DCTN2, DCTN3, DCXR, DDAH2, DDHD1, DDIT4, DDRGK1, DDX17, DDX24, DDX5, DEK, DENND2D, DGKD, DGKE, DHRS7, DMAC1, DMD, DNAJC1, DNPH1, DOCK10, DOCK8, DOK2, DPP7, DPY30, DRAP1, DSTN, DTHD1, DUSP16, DUSP2, DUSP21, DUSP4, DUT, DYNC1I2, DYNLL1, DYNLRB1, E2F3, ECH1, EEF1A1, EEF1B2, EEF1D, EEF1G, EGLN3, EHMT1, EID1, EIF2AK2, EIF3E, EIF3J, ELK3, ELOB, EMB, EMC7, EMP3, ENO1, ENTPD1, EOMES, EPB41, EPHB6, EPSTI1, ERC2, ETFB, ETS1, ETV7, EVI2B, EVL, EZR, F2R, F5, FABP5, FAM107B, FAM110A, FAM184A, FAM241A, FAM43A, FAM53B, FANK1, FAS, FBH1, FBXO32, FBXW5, FCMR, FHIP2A, FKBP11, FKBP1A, FKBP2, FKBP3, FKBP5, FKBP8, FOS, FOSL2, FOXO1, FOXP1, FOXP3, FTH1, FTL, FURIN, FXYD2, FXYD7, FYB1, FYN, GABARAPL1, GABARAPL2, GADD45A, GALM, GALNT11, GAPDH, GAS2L1, GATA3, GBP1, GBP2, GBP4, GBP5, GCHFR, GDE1, GGA2, GHITM, GIMAP1, GIMAP2, GIMAP4, GIMAP6, GIMAP7, GK, GLB1, GLCCI1, GLIPR1, GLIPR2, GLO1, GLRX, GLUL, GMFG, GNAI2, GNAS, GNG8, GNLY, GNPTAB, GOLGA8B, GPCPD1, GPR155, GPR171, GPR174, GPR183, GPR55, GPR65, GPR68, GPRIN3, GPX4, GRB2, GRK2, GRN, GRSF1, GSTK1, GSTP1, GTF3C6, GUK1, GYG1, GZMA, GZMB, GZMH, GZMK, GZMM, H2AZ1, H3-3A, HACD1, HADHB, HAPLN3, HCLS1, HCST, HDDC2, HDIP1, HDLBP, HEBP2, HERC5, HERPUD1, HIPK2, HIVEP1, HLA-A, HLA-B, HLA-C, HLA-DMA, HLA-DPA1, HLA-DPB1, HLA-DQA1, HLA-DQB1, HLA-DRA, HLA-DRB1, HLA-DRB5, HLA-E, HLA-F, HLF, HMGB1, HMGN1, HMGN3, HMOX2, HNRNPLL, HOPX, HOXB2, HPGD, HPRT1, HS3ST3B1, HTATIP2, ICA1, ICAM2, ICAM3, ICOS, ID2, IDH2, IFI16, IFI27L2, IFI6, IFITM1, IFITM2, IFITM3, IFNAR2, IFNGR1, IGFLR1, IKZF2, IKZF3, IKZF4, IL16, IL1R1, IL26, IL27RA, IL2RA, IL2RB, IL2RG, IL32, IL4R, IL6R, IL7R, IL9R, IPCEF1, IQGAP2, IRF1, IRF2, IRF3, ISCU, ISG15, ISG20, ITGA4, ITGAE, ITGAL, ITGB1, ITGB2, ITGB7, ITM2A, ITM2B, ITM2C, JAK1, JAK3, JAML, JAZF1, JPT1, KAT2B, KCNAB2, KDSR, KIAA0040, KIAA0319L, KIF20B, KLF13, KLF2, KLF3, KLRB1, KLRC2, KLRC3, KLRC4, KLRD1, KLRG1, KRT7, LAG3, LAIR2, LAMP2, LAMTOR2, LAMTOR4, LAMTOR5, LAPTM4A, LAT, LAX1, LAYN, LBH, LBR, LCK, LCP1, LCP2, LDHA, LDHB, LDLRAD4, LEF1, LEPROT, LFNG, LGALS1, LGALS3, LIMA1, LIMD2, LITAF, LMNA, LMO4, LPCAT4, LPXN, LRP1, LRPAP1, LSM7, LSP1, LSR, LTB, LY6E, LY9, LY96, LYAR, LYPLA1, LYSMD2, LYST, MAD1L1, MAF, MAF1, MAGEH1, MAL, MALT1, MAN1A2, MAP2K2, MAP3K1, MAP4, MATK, MBD2, MBNL1, MBP, MCUB, MDH1, MDH2, METRNL, METTL8, METTL9, MFHAS1, MGST2, MGST3, MIB1, MICAL2, MIIP, MIS18BP1, MLLT3, MMP25, MORC3, MPC2, MPHOSPH8, MPRIP, MPZL2, MPZL3, MRPL1, MRPL10, MRPL41, MRPL51, MRPS18C, MRPS21, MRPS34, MRPS6, MSC, MSI2, MSN, MT-CYB, MT-ND1, MT-ND2, MT-ND3, MT-ND4, MT-ND4L, MT-ND5, MT-ND6, MT1E, MT2A, MTDH, MTERF4, MTMR6, MTSS1, MTURN, MVP, MX1, MXD4, MXRA7, MYCBP2, MYH9, MYL12A, MYL12B, MYL6, MYO1F, MYO5A, N4BP1, NAA50, NAAA, NACA, NAMPT, NAP1L4, NBAS, NCF4, NCOA3, NCOR2, NCR3, NDUFA11, NDUFA12, NDUFA13, NDUFA3, NDUFAB1, NDUFB1, NDUFB10, NDUFB2, NDUFB3, NDUFB4, NDUFB5, NDUFB7, NDUFB8, NDUFC1, NDUFC2, NDUFS6, NDUFS7, NECAP2, NEDD8, NELL2, NENF, NFATC2, NFE2L3, NGFR, NHERF1, NIBAN1, NICOL1, NIN, NINJ1, NINJ2, NKG7, NMB, NME3, NMRK1, NOP10, NOP53, NOP58, NPC2, NR3C1, NSD3, NSF, NSG1, NSMCE1, NSUN6, NTAN1, NTRK2, NUCB2, NUDT5, OAS1, OAS2, OASL, OAZ1, OCIAD1, ODF2L, OPTN, ORAI1, OSTF1, P2RY10, PABPC1, PAFAH1B3, PAG1, PAIP2, PAK2, PARK7, PARP1, PARP11, PARP14, PARP8, PASK, PAXX, PBXIP1, PCED1B, PCSK1N, PCSK7, PDCD1, PDCD4, PDCD5, PDCD6, PDE4A, PDIA3, PDIA6, PEBP1, PET100, PEX3, PFDN4, PFDN5, PFKP, PFN1, PGK1, PGM2L1, PHACTR2, PHF11, PHF19, PHPT1, PHTF2, PIK3AP1, PIK3R1, PIM2, PIM3, PIP4K2A, PITPNC1, PKM, PLAAT4, PLAC8, PLEK, PLEKHO1, PLIN2, PLP2, PMAIP1, PMM1, PNISR, POLR2L, POLR3GL, POLR3K, POMP, POU2F2, PPIB, PPM1G, PPM1K, PPP1CA, PPP1R12A, PPP1R14B, PPP1R18, PPP1R2, PPP1R7, PPP2R5C, PRDM2, PRDX1, PRDX2, PRDX3, PRDX5, PRELID1, PREX1, PRF1, PRKCB, PRKCH, PRKX, PRR5L, PRRC2B, PSAP, PSIP1, PSMA5, PSMB1, PSMB3, PSMB8, PSMB9, PSMC5, PSMD13, PSMD8, PSME1, PSME2, PTK2, PTMS, PTP4A2, PTPN13, PTPN22, PTPRC, PTPRJ, PTTG1, PYCARD, PYHIN1, R3HDM4, RAB11FIP1, RAB27A, RAB2A, RAB33A, RABAC1, RAC1, RAC2, RAD21, RAP1A, RAP1B, RAP1GDS1, RASAL3, RASGRP1, RASGRP2, RBMS1, RBPJ, RBX1, RCAN3, RCBTB2, RDH10, RDX, RECQL, REEP3, REEP5, REL, RER1, RESF1, REXO2, RFLNB, RGS10, RGS14, RHBDD2, RHOG, RIN3, RIPOR2, RNASEH2B, RNASEK, RNASET2, RNF125, RNF130, RNF166, RNF19A, RNF213, RNH1, RNPEPL1, RTKN2, RUNX1, RUNX3, RXRA, S100A10, S100A11, S100A4, S100A6, S1PR1, SAMD3, SAMD9, SAMD9L, SAMHD1, SAR1B, SARAF, SAT1, SC5D, SCAMP2, SCAND1, SCP2, SDF4, SDHA, SEC11A, SEC11C, SEC61B, SEC61G, SELENOT, SELL, SELPLG, SEM1, SEPTIN11, SEPTIN6, SEPTIN7, SERF2, SESN3, SETD7, SF3B1, SFT2D1, SFXN1, SGMS1, SGTB, SH2D1A, SH2D2A, SH3BGRL, SH3BGRL3, SH3KBP1, SHMT2, SIPA1, SIRAL2, SIT1, SKA2, SKAP1, SLA, SLA2, SLAMF1, SLAMF6, SLAMF7, SLC16A1, SLC16A3, SLC1A4, SLC1A5, SLC27A2, SLC2A3, SLC2A8, SLC35E3, SLC38A1, SLC44A2, SLC4A7, SLC6A6, SLC75A1, SLF1, SLFN12L, SLFN5, SMAP2, SMC6, SMCHD1, SMCO4, SMIM3, SMS, SNX2, SNX6, SNX9, SOCS1, SOD1, SORL1, SOS1, SP110, SPATS2L, SPCS1, SPCS2, SPINT2, SPOCK2, SPTAN1, SQOR, SQSTM1, SRGN, SRI, SRP14, SRRT, SRSF7, SSBP1, SSR4, ST3GAL1, STAM, STAT1, STING1, STK17A, STMN1, STOM, SUB1, SUMO1, SUMO2, SUMO3, SUN2, SUSD3, SVBP, SYAP1, SYNE1, SYNE2, SYNGR2, SYPL1, SYTL2, TACC3, TADA3, TAGLN2, TALDO1, TANK, TAP1, TAPBP, TBC1D10C, TBC1D15, TBC1D4, TBCB, TBCD, TBL1XR1, TBXAS1, TC2N, TCEA1, TCEAL4, TCF7, TECR, TENT5C, TERF1, TERF2IP, TESPA1, TFRC, TGFB1, TGFBR3, THADA, THEM4, THEMIS, THOC7, TIGIT, TIMP1, TLE5, TLK1, TLN1, TMBIM4, TMBIM6, TMCO1, TMEM14C, TMEM154, TMEM160, TMEM167A, TMEM219, TMEM50A, TMEM59, TMEM60, TMEM70, TMPO, TMSB10, TMSB4X, TNFAIP8, TNFRSF12A, TNFRSF14, TNFRSF18, TNFRSF1B, TNFRSF25, TNFRSF4, TNFRSF9, TNFSF10, TNIK, TNIP1, TNIP3, TNRC6A, TOMM7, TOX, TP53INP1, TPI1, TPM4, TPP1, TPR, TPRG1, TPST2, TPT1, TRADD, TRAF3, TRAF3IP3, TRAPPC1, TRAPPC11, TRAPPC4, TRAT1, TRERF1, TRIB2, TRIM14, TRIM16, TRIM22, TRIR, TSC22D4, TSHZ2, TSPAN14, TSPAN2, TSPAN5, TSPO, TSPO2, TTC39C, TTN, TUBA4A, TULP4, TWF2, TWIST1, TXN, TXNDC17, TXNIP, TYMP, U2AF1L4, UBA52, UBE2B, UBE2D2, UBE2F, UBE2L6, UBE2N, UBL5, UBR5, UCP2, UGP2, UHRF2, UNC119, UQCR10, UQCR11, UQCRB, UQCRC2, USF2, USP15, USP48, UXS1, VAMP5, VAMP8, VCF1, VCPIP1, VDAC3, VIM, VMA21, VMP1, VOPP1, VPS13C, VPS28, VPS4B, VSTM2L, WASHC3, WDR1, WHRN, WIPF1, WNK1, XAF1, XCL1, XRCC5, YBX3, YIPF4, YIPF6, YPEL2, YPEL3, YWHAB, YWHAH, YWHAQ, ZBTB1, ZBTB38, ZC2HC1A, ZC3H12D, ZC3H18, ZC3H7A, ZCRB1, ZDBF2, ZEB1, ZEB2, ZFAND5, ZFP36, ZFP36L1, ZFP36L2, ZNF101, ZNF292, ZNF683, ZNF706, ZNHIT1, ZNRF1, ZNRF2

Column: mmc4.xlsx-a_Cluster_markers_T_cells-gene
Genes (1167): ABHD17A, ABI2, ABI3, ABLIM1, ABRACL, ACADVL, ACAP2, ACBD6, ACOT9, ACP5, ACTA2, ACTB, ACTG1, ACTN4, ACTR2, ACTR3, ADAM10, ADAM12, ADAM19, ADAM8, ADAT2, ADGRG1, ADI1, ADTRP, AGPAT2, AHI1, AHNAK, AIMP1, AIP, AKAP13, AKAP5, AKIP1, AKNA, AKR1A1, AKTIP, ALDH9A1, ALOX5AP, ANK3, ANKRD10, ANKRD12, ANKRD13D, ANKRD28, ANKS1B, ANP32A, ANTXR2, ANXA1, ANXA11, ANXA2, ANXA5, ANXA6, ANXA7, AOAH, AP1S2, AP2M1, AP2S1, AP3M2, AP3S1, APBB1IP, APLP2, APMAP, APOBEC3C, APOBEC3G, APOL6, APOLD1, APP, APRT, AQP3, ARAP2, ARG2, ARGLU1, ARHGAP25, ARHGDIB, ARHGEF1, ARHGEF12, ARID4A, ARID5B, ARL3, ARL4C, ARL6IP1, ARL6IP5, ARL6IP6, ARPC1B, ARPC2, ARPC3, ARPC4, ARPC5, ARPP19, ASXL1, ATF7IP2, ATP13A3, ATP1B1, ATP2B4, ATP5F1A, ATP5F1C, ATP5F1E, ATP5IF1, ATP5MC2, ATP5MC3, ATP5MF, ATP5MG, ATP5PF, ATP6V0B, ATP6V0E1, ATP6V1G1, ATP8A1, ATRAID, ATRX, AUTS2, B2M, BACH1, BARD1, BATF, BAX, BBLN, BCL11B, BCL2, BCL2L11, BEX3, BIRC2, BLM, BLOC1S1, BNIP3, BRK1, BSG, BST2, BTG3, BTN3A1, BTN3A2, BTN3A3, BUB3, BZW1, C12orf57, C12orf75, C1orf162, C1orf21, CACYBP, CALCOCO2, CALM1, CALM3, CAMK4, CANX, CAP1, CAPG, CAPN2, CAPNS1, CAPZB, CARD16, CARD19, CARS1, CASP1, CASP4, CASP8, CAST, CBLB, CCDC141, CCDC167, CCDC28A, CCDC66, CCDC88C, CCL4, CCL4L2, CCL5, CCM2, CCND2, CCNDBP1, CCNG2, CCR4, CCR6, CCR7, CCSER2, CD2, CD226, CD247, CD27, CD28, CD300A, CD320, CD3D, CD3E, CD3G, CD4, CD44, CD48, CD5, CD52, CD53, CD55, CD58, CD59, CD63, CD69, CD7, CD70, CD74, CD79B, CD81, CD82, CD84, CD8A, CD8B, CD9, CD96, CD99, CDC123, CDCA7, CDV3, CEBPB, CEMIP2, CEP120, CFAP20, CFL1, CHMP5, CHN1, CHPT1, CHST12, CHURC1, CIB1, CLDND1, CLEC2B, CLEC2D, CLIC1, CLIP1, CLTA, CLTB, CLU, CMC1, CMIP, CMTM3, CMTM6, CMTM7, CMTM8, CNST, COL6A2, COMMD3, COMMD6, COMMD7, COMMD8, COPE, CORO1A, CORO1B, COTL1, COX17, COX5A, COX5B, COX6C, COX7A2L, COX8A, COXFA4, CPM, CPNE2, CREB3L2, CREM, CRIP1, CRIP2, CRLF3, CRTAM, CSGALNACT1, CSK, CST7, CSTB, CTLA4, CTSA, CTSB, CTSC, CTSH, CTSS, CTSW, CTSZ, CUL9, CUTA, CXCL13, CXCR3, CXCR4, CXCR6, CYBA, CYSLTR1, DAPK2, DAPP1, DBI, DCK, DCTN2, DCTN3, DCXR, DDAH2, DDHD1, DDIT4, DDRGK1, DDX17, DDX24, DDX5, DEK, DENND2D, DGKD, DGKE, DHRS7, DMAC1, DMD, DNAJC1, DNPH1, DOCK10, DOCK8, DOK2, DPP7, DPY30, DRAP1, DSTN, DTHD1, DUSP16, DUSP2, DUSP4, DUT, DYNC1I2, DYNLL1, DYNLRB1, E2F3, ECH1, EEF1A1, EEF1B2, EEF1D, EEF1G, EGLN3, EHMT1, EID1, EIF2AK2, EIF3E, EIF3J, ELK3, ELOB, EMB, EMC7, EMP3, ENO1, ENTPD1, EOMES, EPB41, EPHB6, EPSTI1, ETFB, ETS1, ETV7, EVI2B, EVL, EZR, F2R, F5, FABP5, FAM107B, FAM110A, FAM184A, FAM241A, FAM43A, FAM53B, FANK1, FAS, FBH1, FBXO32, FBXW5, FCMR, FHIP2A, FKBP11, FKBP1A, FKBP2, FKBP3, FKBP5, FKBP8, FOS, FOSL2, FOXO1, FOXP1, FOXP3, FTH1, FTL, FURIN, FXYD2, FXYD7, FYB1, FYN, GABARAPL1, GABARAPL2, GADD45A, GALM, GALNT11, GAPDH, GAS2L1, GATA3, GBP1, GBP2, GBP4, GBP5, GCHFR, GDE1, GGA2, GHITM, GIMAP1, GIMAP2, GIMAP4, GIMAP6, GIMAP7, GK, GLB1, GLCCI1, GLIPR1, GLIPR2, GLO1, GLRX, GLUL, GMFG, GNAI2, GNAS, GNG8, GNLY, GNPTAB, GOLGA8B, GPCPD1, GPR155, GPR171, GPR174, GPR183, GPR55, GPR65, GPR68, GPRIN3, GPX4, GRB2, GRK2, GRN, GRSF1, GSTK1, GSTP1, GTF3C6, GUK1, GYG1, GZMA, GZMB, GZMH, GZMK, GZMM, H2AZ1, H3-3A, HACD1, HADHB, HAPLN3, HCLS1, HCST, HDDC2, HDIP1, HDLBP, HEBP2, HERC5, HERPUD1, HIPK2, HIVEP1, HLA-A, HLA-B, HLA-C, HLA-DMA, HLA-DPA1, HLA-DPB1, HLA-DQA1, HLA-DQB1, HLA-DRA, HLA-DRB1, HLA-DRB5, HLA-E, HLA-F, HLF, HMGB1, HMGN1, HMGN3, HMOX2, HNRNPLL, HOPX, HOXB2, HPGD, HPRT1, HS3ST3B1, HTATIP2, ICA1, ICAM2, ICAM3, ICOS, ID2, IDH2, IFI16, IFI27L2, IFI6, IFITM1, IFITM2, IFITM3, IFNAR2, IFNGR1, IGFLR1, IKZF2, IKZF3, IKZF4, IL16, IL1R1, IL26, IL27RA, IL2RA, IL2RB, IL2RG, IL32, IL4R, IL6R, IL7R, IL9R, IPCEF1, IQGAP2, IRF1, IRF2, IRF3, ISCU, ISG15, ISG20, ITGA4, ITGAE, ITGAL, ITGB1, ITGB2, ITGB7, ITM2A, ITM2B, ITM2C, JAK1, JAK3, JAML, JAZF1, JPT1, KAT2B, KCNAB2, KDSR, KIAA0040, KIAA0319L, KIF20B, KLF13, KLF2, KLF3, KLRB1, KLRC2, KLRC3, KLRC4, KLRD1, KLRG1, KRT7, LAG3, LAIR2, LAMP2, LAMTOR2, LAMTOR4, LAMTOR5, LAPTM4A, LAT, LAX1, LAYN, LBH, LBR, LCK, LCP1, LCP2, LDHA, LDHB, LDLRAD4, LEF1, LEPROT, LFNG, LGALS1, LGALS3, LIMA1, LIMD2, LITAF, LMNA, LMO4, LPCAT4, LPXN, LRPAP1, LSM7, LSP1, LSR, LTB, LY6E, LY9, LY96, LYAR, LYPLA1, LYSMD2, LYST, MAD1L1, MAF, MAGEH1, MAL, MALT1, MAN1A2, MAP2K2, MAP3K1, MAP4, MATK, MBD2, MBNL1, MBP, MCUB, MDH1, MDH2, METRNL, METTL8, METTL9, MFHAS1, MGST2, MGST3, MIB1, MICAL2, MIIP, MIS18BP1, MLLT3, MMP25, MORC3, MPC2, MPHOSPH8, MPRIP, MPZL2, MPZL3, MRPL1, MRPL10, MRPL41, MRPL51, MRPS18C, MRPS21, MRPS34, MRPS6, MSC, MSI2, MSN, MT-CYB, MT-ND1, MT-ND2, MT-ND3, MT-ND4, MT-ND4L, MT-ND5, MT-ND6, MT1E, MT2A, MTDH, MTERF4, MTMR6, MTSS1, MTURN, MVP, MX1, MXD4, MXRA7, MYCBP2, MYH9, MYL12A, MYL12B, MYL6, MYO1F, MYO5A, N4BP1, NAA50, NAAA, NACA, NAMPT, NAP1L4, NBAS, NCF4, NCOA3, NCOR2, NCR3, NDUFA11, NDUFA12, NDUFA13, NDUFA3, NDUFAB1, NDUFB1, NDUFB10, NDUFB2, NDUFB3, NDUFB4, NDUFB5, NDUFB7, NDUFB8, NDUFC1, NDUFC2, NDUFS6, NDUFS7, NECAP2, NEDD8, NELL2, NENF, NFATC2, NFE2L3, NHERF1, NIBAN1, NICOL1, NIN, NINJ1, NINJ2, NKG7, NMB, NME3, NMRK1, NOP10, NOP53, NOP58, NPC2, NR3C1, NSD3, NSF, NSG1, NSMCE1, NSUN6, NTAN1, NTRK2, NUCB2, NUDT5, OAS1, OAS2, OASL, OAZ1, OCIAD1, ODF2L, OPTN, ORAI1, OSTF1, P2RY10, PABPC1, PAFAH1B3, PAG1, PAIP2, PAK2, PARK7, PARP1, PARP14, PARP8, PASK, PAXX, PBXIP1, PCED1B, PCSK1N, PCSK7, PDCD1, PDCD4, PDCD5, PDCD6, PDE4A, PDIA3, PDIA6, PEBP1, PET100, PEX3, PFDN4, PFDN5, PFKP, PFN1, PGK1, PGM2L1, PHACTR2, PHF11, PHF19, PHPT1, PHTF2, PIK3AP1, PIK3R1, PIM2, PIM3, PIP4K2A, PITPNC1, PKM, PLAAT4, PLAC8, PLEK, PLEKHO1, PLIN2, PLP2, PMAIP1, PMM1, PNISR, POLR2L, POLR3GL, POLR3K, POMP, POU2F2, PPIB, PPM1G, PPM1K, PPP1CA, PPP1R12A, PPP1R14B, PPP1R18, PPP1R2, PPP1R7, PPP2R5C, PRDM2, PRDX1, PRDX2, PRDX3, PRDX5, PRELID1, PREX1, PRF1, PRKCB, PRKCH, PRKX, PRR5L, PRRC2B, PSAP, PSIP1, PSMA5, PSMB1, PSMB3, PSMB8, PSMB9, PSMC5, PSMD13, PSMD8, PSME1, PSME2, PTMS, PTP4A2, PTPN13, PTPN22, PTPRC, PTPRJ, PTTG1, PYCARD, PYHIN1, R3HDM4, RAB11FIP1, RAB27A, RAB2A, RAB33A, RABAC1, RAC1, RAC2, RAD21, RAP1A, RAP1B, RAP1GDS1, RASAL3, RASGRP1, RASGRP2, RBMS1, RBPJ, RBX1, RCAN3, RCBTB2, RDH10, RDX, RECQL, REEP3, REEP5, REL, RER1, RESF1, REXO2, RFLNB, RGS10, RGS14, RHBDD2, RHOG, RIN3, RIPOR2, RNASEH2B, RNASEK, RNASET2, RNF125, RNF130, RNF166, RNF19A, RNF213, RNH1, RNPEPL1, RTKN2, RUNX1, RUNX3, RXRA, S100A10, S100A11, S100A4, S100A6, S1PR1, SAMD3, SAMD9, SAMD9L, SAMHD1, SAR1B, SARAF, SAT1, SC5D, SCAMP2, SCAND1, SCP2, SDF4, SDHA, SEC11A, SEC11C, SEC61B, SEC61G, SELENOT, SELL, SELPLG, SEM1, SEPTIN11, SEPTIN6, SEPTIN7, SERF2, SESN3, SETD7, SF3B1, SFT2D1, SFXN1, SGMS1, SGTB, SH2D1A, SH2D2A, SH3BGRL, SH3BGRL3, SH3KBP1, SHMT2, SIPA1, SIRAL2, SIT1, SKA2, SKAP1, SLA, SLA2, SLAMF1, SLAMF6, SLAMF7, SLC16A1, SLC16A3, SLC1A4, SLC1A5, SLC27A2, SLC2A3, SLC2A8, SLC35E3, SLC38A1, SLC44A2, SLC4A7, SLC6A6, SLC75A1, SLF1, SLFN12L, SLFN5, SMAP2, SMC6, SMCHD1, SMCO4, SMIM3, SMS, SNX2, SNX6, SNX9, SOCS1, SOD1, SORL1, SOS1, SP110, SPATS2L, SPCS1, SPCS2, SPINT2, SPOCK2, SPTAN1, SQOR, SQSTM1, SRGN, SRI, SRP14, SRRT, SRSF7, SSBP1, SSR4, ST3GAL1, STAM, STAT1, STING1, STK17A, STMN1, STOM, SUB1, SUMO1, SUMO2, SUMO3, SUN2, SUSD3, SVBP, SYAP1, SYNE1, SYNE2, SYNGR2, SYPL1, SYTL2, TACC3, TADA3, TAGLN2, TALDO1, TANK, TAP1, TAPBP, TBC1D10C, TBC1D15, TBC1D4, TBCB, TBCD, TBL1XR1, TBXAS1, TC2N, TCEA1, TCEAL4, TCF7, TECR, TENT5C, TERF1, TERF2IP, TESPA1, TFRC, TGFB1, TGFBR3, THADA, THEM4, THEMIS, THOC7, TIGIT, TIMP1, TLE5, TLK1, TLN1, TMBIM4, TMBIM6, TMCO1, TMEM14C, TMEM154, TMEM160, TMEM167A, TMEM219, TMEM50A, TMEM59, TMEM60, TMEM70, TMPO, TMSB10, TMSB4X, TNFAIP8, TNFRSF12A, TNFRSF14, TNFRSF18, TNFRSF1B, TNFRSF25, TNFRSF4, TNFRSF9, TNFSF10, TNIK, TNIP1, TNIP3, TNRC6A, TOMM7, TOX, TP53INP1, TPI1, TPM4, TPP1, TPR, TPRG1, TPST2, TPT1, TRADD, TRAF3, TRAF3IP3, TRAPPC1, TRAPPC4, TRAT1, TRERF1, TRIB2, TRIM14, TRIM16, TRIM22, TRIR, TSC22D4, TSHZ2, TSPAN14, TSPAN2, TSPAN5, TSPO, TTC39C, TTN, TUBA4A, TULP4, TWF2, TWIST1, TXN, TXNDC17, TXNIP, TYMP, U2AF1L4, UBA52, UBE2B, UBE2D2, UBE2F, UBE2L6, UBE2N, UBL5, UBR5, UCP2, UGP2, UHRF2, UNC119, UQCR10, UQCR11, UQCRB, UQCRC2, USF2, USP15, USP48, UXS1, VAMP5, VAMP8, VCF1, VCPIP1, VDAC3, VIM, VMA21, VMP1, VOPP1, VPS13C, VPS28, VPS4B, VSTM2L, WASHC3, WDR1, WHRN, WIPF1, WNK1, XAF1, XCL1, XRCC5, YBX3, YIPF4, YIPF6, YPEL2, YPEL3, YWHAB, YWHAH, YWHAQ, ZBTB1, ZBTB38, ZC2HC1A, ZC3H12D, ZC3H18, ZC3H7A, ZCRB1, ZDBF2, ZEB1, ZEB2, ZFAND5, ZFP36, ZFP36L1, ZFP36L2, ZNF101, ZNF292, ZNF683, ZNF706, ZNHIT1, ZNRF1, ZNRF2
